Gene lists read by software from the paper's tables and supplementary files (Rummagene). Names were converted to human gene symbols, whatever the organism studied; row order is not kept.

Genes (6): IDH2, FLT3, JAK2, KRAS, NPM1, NRAS
Column: bcj201368a.pdf-4-Unnamed_0

Paper: PMC3913937
